Paper: PMC6683136 (part 1 of 2)
Gene lists read by software from the paper's tables and supplementary files (Rummagene). Names were converted to human gene symbols, whatever the organism studied; row order is not kept.

Column: 41598_2019_47363_MOESM2_ESM.xlsx-GENE_SET-Positive_correlation_of_ZEB1-AS1_and_other_genes
Caption: To gain insights on the biological pathways being regulated by ZEB1-A**S1**  Supplementary File S1
Genes (1047): ABAT ABCD4 ABHD13 ABHD18 ABI2 ABRAXAS1 ACMSD ACVR2A ADAM22 ADAT2 AFG2A AFTPH AGAP4 AGAP5 AGAP6 AGAP9 AGBL2 AGGF1 AIMP1 AKAP10 AKAP11 AKTIP ALG13 AMT ANAPC16 ANAPC4 ANGEL2 ANKAR ANKRA2 ANKRD10 ANKRD12 ANKRD26 ANKRD29 ANKRD31 ANKRD36C ANKRD49 ANKZF1 APBB3 ARB2A ARFIP1 ARGLU1 ARHGAP12 ARHGAP29 ARHGEF3 ARHGEF9 ARID4A ARID4B ARL14EP ARL17A ARL5B ARL6 ARMC12 ARPC4-TTLL3 ARSJ ASB14 ASB3 ASCL5 ATAD2B ATAT1 ATF2 ATG12 ATOSA ATP11B ATP11C ATP2B1 ATR ATRX ATXN3 B3GAT2 BBIP1 BBS10 BBS2 BCCIP BCL2L15 BCLAF1 BCLAF3 BDH2 BEST4 BKGD BLTP1 BMERB1 BMI1 BMPR1A BORCS7 BRD7 BRIX1 BRWD1 BRWD3 BTAF1 C16orf46 C1GALT1C1 C1GALT1C1L C20orf96 C2CD5 C5 C5orf63 C9orf72 CAMK2D CAMLG CAPN12 CARD8 CARF CASP3 CASP8 CASP8AP2 CATSPER2 CAVIN2 CCAR1 CCDC112 CCDC121 CCDC122 CCDC125 CCDC14 CCDC174 CCDC180 CCDC181 CCDC186 CCDC191 CCDC192 CCDC39 CCDC50 CCDC66 CCDC7 CCDC73 CCDC90B CCDC91 CCNG2 CCNL1 CCNL2 CCNT2 CCNY CCP110 CD1D CDADC1 CDC123 CDC14A CDC40 CDH19 CDK14 CDK3 CDK6 CDKL1 CDKL3 CDKN2AIP CDRT4 CENPC CEP112 CEP120 CEP162 CEP20 CEP290 CEP44 CEP63 CEP70 CEP83 CEP85L CEP97 CETN3 CFAP210 CFAP36 CFAP418 CFAP44 CFAP53 CFAP69 CFDP1 CGRRF1 CHD2 CHD9 CHML CLDND1 CLHC1 CLK1 CLK4 CMTM1 CNKSR2 CNOT8 CNTRL COA5 COG3 COMMD10 COMMD3 COMMD6 COPS5 CPT1B CRAMP1 CRBN CREB1 CREBRF CREBZF CRLF3 CRNKL1 CSGALNACT1 CSGALNACT2 CSNK1G3 CSTF2T CTDSPL2 CUL2 CUL4B CUZD1 CWC22 CWC27 DARS1 DCAF17 DCLRE1A DCP2 DCUN1D1 DDHD1 DDX17 DDX39B DDX47 DDX5 DDX50 DENND11 DENND4A DHX36 DIPK2A DIXDC1 DLEC1 DLG1 DLG4 DMTF1 DNAAF2 DNAAF4 DNAH1 DNAI7 DNAJC10 DNAJC19 DNAJC21 DNAL1 DNASE1 DNHD1 DOCK4 DPY19L3 DYNC2LI1 DYNLT2 DZANK1 DZIP1 DZIP3 EBAG9 EBF1 EBPL ECHDC2 EDRF1 EEF1AKMT2 EFCAB13 EFHC1 EFHC2 EFNA5 EID1 EIF2A EIF3H EIF3J EIF4A2 ELF2 ELMOD2 ENPP4 EPC1 EPHB3 EPM2AIP1 ERCC5 ERI2 ERICH6B ETAA1 ETV1 FAM117B FAM184A FAM204A FAM216A FAM221A FAM227A FAM228B FAM241A FAM76B FAM8A1 FAN1 FBXL3 FBXO38 FBXW7 FGF2 FGFBP3 FHL1 FNDC3A FRA10AC1 FSAF1 FSIP2 FUBP1 FUT8 FYTTD1 FZD1 G2E3 GABARAPL2 GABBR1 GABPA GABPB2 GCFC2 GCNT7 GDF9 GEMIN2 GIN1 GKAP1 GLCCI1 GLRB GMCL1 GNRH1 GNRHR GOLGA6L10 GOLGA6L9 GOLGA8A GOLGA8H GOLGA8N GOLM2 GORAB GPALPP1 GPATCH2 GPATCH2L GPBP1 GPCPD1 GRPEL2 GSDMB HDIP1 HDX HELB HELQ HERC4 HIPK3 HMGB1 HMGN1 HMGN4 HNRNPA1L2 HNRNPA2B1 HNRNPDL HNRNPH1 HNRNPH3 HOXA2 HOXA3 HTATSF1 HYPK ICA1L ICE2 ID4 IFT20 IFT38 IFT57 IFT70A IFT80 IGIP IKZF5 IL15 IL17RB IL6ST ING1 ING2 ING4 INTU IQCB1 IRAK1BP1 IRGM IZUMO4 JMJD1C JMJD7-PLA2G4B JMY KANSL1L KAT6B KBTBD3 KBTBD6 KBTBD7 KCNE2 KCTD12 KCTD13 KCTD18 KCTD6 KDM7A KHDC4 KHDRBS3 KIAA0753 KIAA0825 KIAA1143 KIAA1586 KIF27 KIF5B KLHDC1 KLHDC2 KLHL23 KLHL31 KLHL8 KLRC2 KLRC4 KLRC4-KLRK1 KPNA5 KRABD5 KRIT1 KTN1 L3MBTL1 L3MBTL3 LARP7 LDLRAD4 LEAP2 LENG8 LEPR LIG4 LIPI LIPT1 LPP LRIG1 LRRC1 LRRC37B LRRC70 LSM6 LUC7L LUC7L3 LY6G5B LYRM1 LYRM7 LZTFL1 MAGEF1 MAK MAK16 MAN1A2 MAP10 MAP3K4 MAP3K7 MAP4K5 MAP9 MAPK8 MARCHF6 MARF1 MATR3 MBD5 MBNL1 MBTD1 MBTPS1 MDM4 MED30 MED4 MED7 MEF2A METAP1D METTL14 METTL18 METTL3 MFSD8 MIA2 MIA3 MIER1 MIS12 MIS18BP1 MITD1 MMP16 MOSMO MPHOSPH10 MPV17L MRFAP1L1 MRNIP MRPL1 MRPS31 MSANTD2 MSANTD4 MSL2 MSL3 MSS51 MTBP MTERF4 MTHFD2L MTREX MTRF1 MTX3 MYNN MYO15B MZF1 N4BP2L2 NAA16 NAB1 NADK2 NBEA NBPF12 NCBP2 NDUFAF7 NEIL1 NEK7 NFIA NFXL1 NFYB NHLRC2 NKTR NLRP14 NOC3L NOP58 NOXRED1 NPHP1 NPHP3 NSA2 NSMCE4A NSUN3 NSUN6 NUDCD2 NUDT13 NUDT21 OCIAD1 ODAD4 ODR4 OFD1 OGA OGT OR10AD1 ORC2 ORMDL1 OSTC PABIR3 PALLD PAN3 PAPLN PAPSS1 PARD3 PARG PAWR PAXBP1 PBX2 PCDHB10 PCDHB14 PCF11 PCMTD1 PCNP PCNX2 PDE6B PDE6C PDLIM5 PELI1 PGBD4 PGGT1B PHF10 PHF11 PHF14 PHF21A PHF6 PHKB PHOSPHO2 PHYKPL PIBF1 PIGL PJVK PKD2L2 PLAGL1 PLCE1 PLGLB1 PLOD2 PM20D2 PMS1 PNISR PNN POC5 POGLUT1 POGLUT2 POLG2 POLI POLR1B POLR2M POLR3E PPIG PPIL3 PPP1R12A PPP1R2 PPP1R3F PPP1R9A PPP2R5C PPP3CB PPP4R3B PPWD1 PRDM5 PRICKLE4 PRIMPOL PRKAA2 PRKCI PRP4K PRPF18 PRPF38A PRPF38B PRPF39 PRSS53 PRTFDC1 PSMC6 PSME3IP1 PSTK PTCD2 PTGR2 PTPN4 PUM2 PUS10 PVRIG QTGAL RAB11FIP2 RAB39B RABL2A RABL3 RAD17 RAD50 RANBP6 RAP1A RAP2C RAPGEF6 RASA1 RASA2 RB1CC1 RBBP6 RBBP9 RBFOX2 RBL2 RBM17 RBM25 RBM26 RBM27 RBM34 RBM39 RBM41 RBM44 RBM45 RBMX RBPJ RC3H1 RCBTB1 REM2 REST REV1 RFXAP RIC3 RIN2 RINL RLIG1 RNASEH2B RNF217 RNGTT RNPC3 ROCK1 ROR1 RPAIN RPGR RPGRIP1L RPL34 RPL35A RPS15A RPS24 RPS3A RRN3 RSBN1 RSL1D1 RSL24D1 RSPRY1 RSRC2 RSRP1 RUFY2 RYK SAMD15 SATB1 SCAI SCAMP1 SCFD1 SDR42E2 SEC31B SEC62 SENP6 SENP7 SEPSECS SERINC3 SETD2 SF3B1 SGMS1 SH3YL1 SHLD2 SHROOM3 SIRT1 SKIL SLC10A7 SLC12A6 SLC13A4 SLC25A2 SLC25A36 SLC25A53 SLC30A6 SLC35A1 SLC38A1 SLC38A9 SLC39A10 SLTM SLU7 SLX4IP SMAD5 SMAD7 SMARCAD1 SMC5 SMG1 SMIM14 SMIM15 SMIM20 SMN1 SNAPC1 SNRPB2 SNURF SNX1 SNX13 SOCS5 SORCS1 SP3 SP4 SPACA6 SPAG16 SPAG8 SPAST SPATA1 SPATA17 SPATA25 SPATA7 SPDYA SPEF2 SPICE1 SPIN3 SPOP SPOPL SPRY2 SREK1 SREK1IP1 SRP9 SRSF1 SRSF11 SRSF3 SRSF5 SRSF7 SSB SSBP2 ST6GAL1 STAG2 STAMBPL1 STIM2 STK26 STK33 STPG2 STRBP STX16 SUGT1 SUMO1 SUPT20H SYNGAP1 SYNJ2BP TADA1 TAF1 TAF1A TAF1D TAF7 TANK TARDBP TAS2R14 TAS2R20 TAS2R4 TASOR TASOR2 TATDN1 TAX1BP1 TBC1D32 TBC1D8 TBCCD1 TBL1XR1 TBPL1 TCEA1 TCERG1 TCF12 TCF4 TCF7L2 TENT2 TENT4A TET2 TFAM THAP1 THAP5 THAP6 THG1L THUMPD1 THUMPD2 THYN1 TIA1 TIAL1 TIGD1 TIGD4 TIGD7 TLK1 TM9SF3 TMEM150C TMEM167A TMEM170A TMEM186 TMEM267 TMX3 TNKS2 TNRC6A TOP1 TP53TG5 TPH1 TPM1 TPRKB TPT1 TRA2A TRAM1L1 TRAPPC13 TRDMT1 TRIL TRIM13 TRIM23 TRIM52 TRIM59 TRIP11 TRMT10A TRMT11 TRMT13 TRMT5 TRNT1 TRPC1 TRPS1 TSHZ2 TSLIG2 TSPOAP1 TSSK4 TTBK2 TTC14 TTC17 TTC21B TTC32 TTC33 TTC39C TTLL3 TTLL9 TUBD1 TUBE1 TUG1 TUT4 TXLNB TXNDC15 U2SURP UBA5 UBA6 UBE2B UBE2E3 UBLCP1 UBQLNL UBXN2B UBXN4 UBXN7 UFM1 UGGT2 UNKL UPF2 USP16 USP3 USP44 USPL1 UTP14C UTP23 VAMP1 VCPKMT VEZT VHL WAC WBP2NL WBP4 WDR27 WDR36 WDR5B WDR73 WDR75 WDR88 WDR89 WEE2 WNT2B WSB1 XIAP XRCC4 YME1L1 YPEL2 YTHDC1 YY1 ZBED5 ZBTB1 ZBTB11 ZBTB14 ZBTB25 ZBTB26 ZBTB35 ZBTB44 ZBTB6 ZC3H12B ZC3H6 ZC3H8 ZC4H2 ZCCHC18 ZCCHC7 ZCWPW2 ZDHHC15 ZDHHC17 ZDHHC21 ZEB1 ZFAND4 ZFC3H1 ZFP1 ZFP14 ZFP37 ZFP62 ZFR ZFTA ZGRF1 ZKSCAN7 ZMAT1 ZMYM2 ZMYM5 ZMYND11 ZNF100 ZNF107 ZNF117 ZNF121 ZNF133 ZNF136 ZNF138 ZNF14 ZNF141 ZNF143 ZNF148 ZNF157 ZNF169 ZNF175 ZNF180 ZNF181 ZNF182 ZNF184 ZNF19 ZNF195 ZNF200 ZNF202 ZNF214 ZNF22 ZNF224 ZNF226 ZNF227 ZNF23 ZNF230 ZNF234 ZNF235 ZNF239 ZNF248 ZNF25 ZNF251 ZNF253 ZNF26 ZNF273 ZNF280D ZNF292 ZNF300 ZNF302 ZNF32 ZNF333 ZNF334 ZNF337 ZNF33A ZNF33B ZNF345 ZNF354B ZNF354C ZNF37A ZNF383 ZNF397 ZNF404 ZNF41 ZNF420 ZNF43 ZNF430 ZNF431 ZNF44 ZNF441 ZNF443 ZNF461 ZNF485 ZNF487 ZNF493 ZNF501 ZNF502 ZNF506 ZNF507 ZNF512 ZNF514 ZNF518A ZNF528 ZNF529 ZNF540 ZNF546 ZNF548 ZNF555 ZNF558 ZNF559 ZNF559-ZNF177 ZNF565 ZNF567 ZNF569 ZNF570 ZNF572 ZNF577 ZNF585B ZNF586 ZNF594 ZNF597 ZNF599 ZNF606 ZNF614 ZNF615 ZNF626 ZNF627 ZNF630 ZNF638 ZNF655 ZNF660 ZNF665 ZNF674 ZNF678 ZNF680 ZNF7 ZNF700 ZNF708 ZNF721 ZNF736 ZNF738 ZNF75A ZNF75D ZNF763 ZNF774 ZNF780B ZNF782 ZNF785 ZNF791 ZNF793 ZNF799 ZNF83 ZNF830 ZNF84 ZNF846 ZNF852 ZNF860 ZNF891 ZNF91 ZNF92 ZRANB2 ZRANB3 ZSCAN16 ZSCAN26 ZSCAN30

Column: 41598_2019_47363_MOESM2_ESM.xlsx-GENE_SET-Unnamed_3
Caption: To gain insights on the biological pathways being regulated by ZEB1-A**S1**  Supplementary File S1
Genes (1037): ABAT ABCD4 ABHD13 ABHD18 ABI2 ABRAXAS1 ACMSD ACVR2A ADAM22 ADAT2 AFG2A AFTPH AGAP4 AGAP5 AGAP6 AGAP9 AGBL2 AGGF1 AGO3 AIMP1 AKAP10 AKAP11 AKTIP ALG13 AMT ANAPC16 ANAPC4 ANGEL2 ANKAR ANKRA2 ANKRD10 ANKRD12 ANKRD26 ANKRD29 ANKRD31 ANKRD36C ANKRD49 ANKZF1 APBB3 ARB2A ARFIP1 ARGLU1 ARHGAP12 ARHGAP29 ARHGEF3 ARHGEF9 ARID4A ARID4B ARL14EP ARL17A ARL5B ARL6 ARMC12 ARPC4-TTLL3 ARSJ ASB14 ASCL5 ATAD2B ATAT1 ATF2 ATF7-NPFF ATG12 ATP11B ATP11C ATP2B1 ATR ATRX ATXN3 B3GAT2 BBIP1 BBS10 BBS2 BCCIP BCL2L15 BCLAF1 BCLAF3 BDH2 BEST4 BKGD BLTP1 BMERB1 BMI1 BMPR1A BORCS7 BRD7 BRIX1 BRWD1 BRWD3 BTAF1 C16orf46 C1GALT1C1 C1GALT1C1L C20orf96 C2CD5 C5 C5orf63 C9orf72 CAMK2D CAMLG CAPN12 CARD8 CARF CASP3 CASP8 CASP8AP2 CATSPER2 CAVIN2 CCAR1 CCDC112 CCDC121 CCDC122 CCDC125 CCDC14 CCDC174 CCDC180 CCDC181 CCDC186 CCDC191 CCDC192 CCDC39 CCDC50 CCDC66 CCDC7 CCDC73 CCDC90B CCDC91 CCNG2 CCNL1 CCNL2 CCNT2 CCNY CCP110 CD1D CDADC1 CDC123 CDC14A CDC40 CDH19 CDK14 CDK3 CDK6 CDKL1 CDKL3 CDKN2AIP CDRT4 CENPC CEP112 CEP120 CEP162 CEP20 CEP290 CEP44 CEP63 CEP70 CEP85L CEP97 CETN3 CFAP210 CFAP36 CFAP418 CFAP44 CFAP53 CFAP69 CFDP1 CGRRF1 CHD2 CHD9 CHML CLDND1 CLHC1 CLK1 CLK4 CMTM1 CNKSR2 CNOT8 CNTRL COA5 COG3 COMMD10 COMMD3 COMMD6 COPS5 CPT1B CRAMP1 CRBN CREB1 CREBRF CREBZF CRLF3 CRNKL1 CSGALNACT1 CSGALNACT2 CSNK1G3 CSTF2T CTDSPL2 CUL2 CUL4B CUZD1 CWC22 CWC27 DARS1 DCAF17 DCLRE1A DCP2 DCUN1D1 DDHD1 DDX17 DDX39B DDX47 DDX5 DDX50 DENND11 DENND4A DHX36 DIPK2A DIXDC1 DLEC1 DLG1 DLG4 DMTF1 DNAAF2 DNAAF4 DNAH1 DNAI7 DNAJC10 DNAJC19 DNAJC21 DNAL1 DNASE1 DNHD1 DOCK4 DPY19L3 DYNC2LI1 DYNLT2 DZANK1 DZIP1 DZIP3 EBAG9 EBF1 EBPL ECHDC2 EDRF1 EEF1AKMT2 EFCAB13 EFHC1 EFHC2 EFNA5 EID1 EIF2A EIF3H EIF3J EIF4A2 ELF2 ELMOD2 ENPP4 EPC1 EPHB3 EPM2AIP1 ERCC5 ERI2 ERICH6B ETAA1 ETV1 FAM117B FAM184A FAM204A FAM216A FAM221A FAM227A FAM228B FAM241A FAM76B FAM8A1 FAN1 FBXL3 FBXO38 FBXW7 FGF2 FGFBP3 FHL1 FNDC3A FRA10AC1 FSAF1 FSIP2 FUBP1 FUT8 FYTTD1 FZD1 G2E3 GABARAPL2 GABBR1 GABPA GABPB2 GCFC2 GCNT7 GDF9 GEMIN2 GIN1 GKAP1 GLCCI1 GLRB GMCL1 GNRH1 GNRHR GOLGA6L10 GOLGA6L9 GOLGA8A GOLGA8H GOLGA8N GOLM2 GORAB GPALPP1 GPATCH2 GPATCH2L GPBP1 GPCPD1 GRPEL2 GSDMB HDGFL3 HDIP1 HDX HELB HELQ HERC4 HIPK3 HMGB1 HMGN1 HMGN4 HNRNPA1L2 HNRNPA2B1 HNRNPDL HNRNPH1 HNRNPH3 HOXA2 HOXA3 HTATSF1 HYPK ICA1L ICE2 ID4 IFT20 IFT38 IFT57 IFT70A IFT70B IFT80 IGIP IKZF5 IL15 IL17RB IL6ST ING1 ING2 ING4 INTU IQCB1 IRAK1BP1 IRGM IZUMO4 JMJD1C JMJD7-PLA2G4B JMY KANSL1L KAT6B KBTBD3 KBTBD6 KBTBD7 KCNE2 KCTD12 KCTD18 KCTD6 KDM7A KHDC4 KHDRBS3 KIAA0753 KIAA0825 KIAA1143 KIAA1586 KIF27 KIF5B KLHDC1 KLHDC2 KLHL31 KLHL8 KLRC2 KLRC4 KPNA5 KRABD5 KRIT1 KTN1 L3MBTL1 L3MBTL3 LARP7 LDLRAD4 LEAP2 LENG8 LEPR LIG4 LIPI LIPT1 LPP LRIG1 LRRC1 LRRC37B LRRC70 LSM6 LUC7L LUC7L3 LY6G5B LYRM1 LYRM7 LZTFL1 MAGEF1 MAK MAK16 MAN1A2 MAP10 MAP3K4 MAP3K7 MAP4K5 MAP9 MAPK8 MARCHF6 MARF1 MATR3 MBD5 MBNL1 MBTD1 MBTPS1 MDM4 MED30 MED4 MED7 MEF2A METAP1D METTL14 METTL18 METTL3 MFSD8 MIA3 MIER1 MIS12 MIS18BP1 MITD1 MMP16 MOSMO MPHOSPH10 MPV17L MRFAP1L1 MRPL1 MRPS31 MSANTD2 MSANTD4 MSL2 MSL3 MSS51 MTBP MTERF4 MTHFD2L MTREX MTRF1 MTX3 MYNN MYO15B MZF1 N4BP2L2 NAA16 NAB1 NADK2 NBEA NBPF12 NCBP2 NDUFAF7 NEIL1 NEK7 NFIA NFXL1 NFYB NHLRC2 NKTR NLRP14 NOC3L NOP58 NOXRED1 NPHP1 NPHP3 NSA2 NSMCE4A NSUN3 NSUN6 NUDCD2 NUDT13 NUDT21 OCIAD1 ODAD4 ODR4 OFD1 OGA OGT OR10AD1 ORC2 ORMDL1 OSTC PABIR3 PALLD PAN3 PAPLN PAPSS1 PARD3 PARG PAWR PAXBP1 PCDHB10 PCDHB14 PCF11 PCMTD1 PCNP PCNX2 PDE6B PDE6C PDLIM5 PELI1 PGBD4 PGGT1B PHF10 PHF11 PHF14 PHF21A PHF6 PHKB PHOSPHO2 PHYKPL PIBF1 PIGL PJVK PKD2L2 PLAGL1 PLCE1 PLGLB1 PLOD2 PM20D2 PMS1 PNISR PNN POC5 POGLUT1 POGLUT2 POLG2 POLI POLR1B POLR2M POLR3E PPIG PPIL3 PPP1R12A PPP1R2 PPP1R9A PPP2R5C PPP3CB PPP4R3B PPWD1 PRDM5 PRICKLE4 PRIMPOL PRKAA2 PRKCI PRP4K PRPF18 PRPF38A PRPF38B PRPF39 PRSS53 PRTFDC1 PSMC6 PSME3IP1 PSTK PTCD2 PTGR2 PTPN4 PUM2 PUS10 PVRIG QTGAL RAB11FIP2 RAB39B RABL2A RABL3 RAD17 RAD50 RANBP6 RAP1A RAP2C RAPGEF6 RASA1 RASA2 RB1CC1 RBBP6 RBBP9 RBFOX2 RBL2 RBM17 RBM25 RBM26 RBM27 RBM34 RBM39 RBM41 RBM44 RBM45 RBMX RBPJ RC3H1 RCBTB1 REM2 REST REV1 RFXAP RIC3 RIN2 RINL RLIG1 RNASEH2B RNF217 RNGTT RNPC3 ROCK1 ROR1 RPAIN RPGR RPGRIP1L RPL34 RPL35A RPS15A RPS24 RPS3A RRN3 RSBN1 RSL1D1 RSL24D1 RSPRY1 RSRC2 RSRP1 RUFY2 RYK SAMD15 SATB1 SCAI SCAMP1 SCFD1 SDR42E2 SEC31B SEC62 SENP6 SENP7 SEPSECS SERINC3 SETD2 SF3B1 SGMS1 SH3YL1 SHLD2 SHROOM3 SIRT1 SKIL SLC10A7 SLC12A6 SLC13A4 SLC25A2 SLC25A36 SLC25A53 SLC30A6 SLC35A1 SLC38A1 SLC38A9 SLC39A10 SLTM SLU7 SLX4IP SMAD5 SMAD7 SMARCAD1 SMC5 SMG1 SMIM14 SMIM15 SMIM20 SMN1 SNAPC1 SNRPB2 SNURF SNX1 SNX13 SOCS5 SORCS1 SP3 SP4 SPACA6 SPAG16 SPAG8 SPAST SPATA1 SPATA17 SPATA25 SPATA7 SPDYA SPEF2 SPICE1 SPIN3 SPOP SPOPL SPRY2 SREK1 SREK1IP1 SRP9 SRSF1 SRSF11 SRSF3 SRSF5 SRSF7 SSB SSBP2 ST6GAL1 STAG2 STAMBPL1 STIM2 STK26 STK33 STPG2 STRBP STX16 SUGT1 SUMO1 SUPT20H SYNGAP1 SYNJ2BP TADA1 TAF1 TAF1A TAF1D TAF7 TANK TARDBP TAS2R20 TAS2R4 TASOR TASOR2 TATDN1 TAX1BP1 TBC1D32 TBC1D8 TBCCD1 TBL1XR1 TBPL1 TCEA1 TCERG1 TCF12 TCF4 TCF7L2 TENT2 TENT4A TET2 TFAM THAP1 THAP5 THAP6 THG1L THUMPD1 THUMPD2 THYN1 TIA1 TIAL1 TIGD1 TIGD4 TIGD7 TLK1 TM9SF3 TMEM150C TMEM167A TMEM170A TMEM186 TMX3 TNKS2 TNRC6A TOP1 TP53TG5 TPH1 TPM1 TPRKB TPT1 TRA2A TRAM1L1 TRAPPC13 TRDMT1 TRIL TRIM13 TRIM23 TRIM52 TRIM59 TRIP11 TRMT10A TRMT11 TRMT13 TRMT5 TRNT1 TRPC1 TRPS1 TSHZ2 TSLIG2 TSSK4 TTBK2 TTC14 TTC17 TTC21B TTC32 TTC33 TTC39C TTLL3 TTLL9 TUBD1 TUBE1 TUG1 TUT4 TXLNB TXNDC15 U2SURP UBA5 UBA6 UBE2B UBE2E3 UBLCP1 UBQLNL UBXN2B UBXN4 UBXN7 UFM1 UGGT2 UNKL UPF2 USP16 USP3 USP44 USPL1 UTP14C UTP23 VAMP1 VCPKMT VEZT VHL WAC WBP2NL WBP4 WDR27 WDR36 WDR5B WDR73 WDR75 WDR88 WDR89 WEE2 WNT2B WSB1 XIAP XRCC4 YME1L1 YPEL2 YTHDC1 YY1 ZBED5 ZBTB1 ZBTB11 ZBTB14 ZBTB25 ZBTB26 ZBTB35 ZBTB44 ZBTB6 ZC3H12B ZC3H6 ZC3H8 ZC4H2 ZCCHC18 ZCCHC7 ZCWPW2 ZDHHC15 ZDHHC17 ZDHHC21 ZEB1 ZFAND4 ZFC3H1 ZFP1 ZFP14 ZFP37 ZFP62 ZFR ZFTA ZGRF1 ZKSCAN7 ZMAT1 ZMYM2 ZMYM5 ZMYND11 ZNF100 ZNF107 ZNF121 ZNF133 ZNF136 ZNF138 ZNF14 ZNF141 ZNF143 ZNF148 ZNF157 ZNF169 ZNF175 ZNF180 ZNF181 ZNF182 ZNF184 ZNF19 ZNF195 ZNF200 ZNF202 ZNF214 ZNF22 ZNF224 ZNF226 ZNF227 ZNF23 ZNF230 ZNF234 ZNF235 ZNF239 ZNF248 ZNF25 ZNF251 ZNF253 ZNF26 ZNF273 ZNF280D ZNF292 ZNF300 ZNF302 ZNF32 ZNF333 ZNF334 ZNF337 ZNF33A ZNF33B ZNF345 ZNF354B ZNF354C ZNF37A ZNF383 ZNF397 ZNF404 ZNF41 ZNF420 ZNF43 ZNF430 ZNF431 ZNF44 ZNF441 ZNF443 ZNF461 ZNF485 ZNF487 ZNF493 ZNF501 ZNF502 ZNF506 ZNF507 ZNF512 ZNF514 ZNF518A ZNF528 ZNF529 ZNF540 ZNF546 ZNF548 ZNF555 ZNF558 ZNF559 ZNF559-ZNF177 ZNF565 ZNF567 ZNF569 ZNF570 ZNF572 ZNF577 ZNF585B ZNF586 ZNF594 ZNF597 ZNF599 ZNF606 ZNF614 ZNF615 ZNF626 ZNF627 ZNF630 ZNF638 ZNF655 ZNF660 ZNF665 ZNF674 ZNF678 ZNF680 ZNF7 ZNF700 ZNF708 ZNF721 ZNF736 ZNF738 ZNF75A ZNF75D ZNF763 ZNF774 ZNF780B ZNF782 ZNF785 ZNF791 ZNF793 ZNF799 ZNF83 ZNF830 ZNF84 ZNF846 ZNF852 ZNF860 ZNF891 ZNF91 ZNF92 ZRANB2 ZRANB3 ZSCAN16 ZSCAN26 ZSCAN30

Column: 41598_2019_47363_MOESM5_ESM.xlsx-GENE_SET-Negative_correlation_of_ZEB1_and_other_genes
Caption: ZEB1 gene demonstrated 1617 PC genes and 242 NC genes (Supplementary Files S3 and **S4**)  Supplementary File S4
Genes (238): ABCD1 ABHD14B ACADS ADCK1 ADGRG1 AGPAT2 AIFM1 AK2 AKR7A2 ALDOA ALG3 ALKBH7 AMDHD2 ANKRD39 ANKRD9 ARSG ASPSCR1 ATG2A ATG4D ATP5MC1 ATP5MC2 ATP5ME ATP6AP1 ATP6V0A1 ATP6V0B ATP6V0C ATP6V0D1 ATP6V1B2 ATP6V1F AURKAIP1 BAIAP2 BBC3 BCAP31 BLOC1S3 BLVRB BRI3 C6orf136 CABLES1 CBX4 CC2D1B CCDC51 CD63 CD81 CDH3 CDK2 CHCHD6 CHMP6 CIAO3 CINP CISD3 CLCN7 CLN6 CLUH CNPPD1 COMMD4 COMTD1 COX5A COX5B COX6A1 COX6B1 CPTP CSTB CTDP1 CUTA CYB5R1 CYP27A1 DDX28 DERA DIPK1B DUS1L ELOB ERI3 FAH FGD1 FLYWCH1 FN3K FTH1 G6PC3 GALK1 GIPC1 GLMP GMPR GPATCH3 GPR143 GYPC H2AZ1 HACL2 HAGHL HECTD3 HIGD2A HMG20B HMOX2 HOMEZ HS1BP3 HSPB1 IDH3G IPO13 IRF4 ITPK1 ITPKB KAZN KCNAB2 KIAA0930 LAGE3 LAMTOR4 LRRC45 LZTS1 MAD1L1 MAP3K11 MBP MCRIP2 MECR MFSD12 MGRN1 MGST3 MICAL1 MIEN1 MITF MLANA MLPH MRPL12 MRPL2 MRPL24 MRPL37 MRPS12 MRPS34 MYO1D NAPA NAXE NCKAP5L NDUFA3 NDUFA8 NDUFAF3 NDUFB10 NDUFB11 NDUFB4 NDUFB7 NDUFS7 NMRAL1 NUDT14 OCEL1 ORAI3 ORMDL2 PAK4 PARS2 PCYT2 PEBP1 PEPD PEX10 PEX14 PIK3CD PIR PLEKHG3 PMEL PNKD POLR2E POLR2L PPM1H PPP1R37 PPT2 PQBP1 PRICKLE3 PRMT7 PRXL2B PSEN2 PTPN23 QPCTL QPRT RAB32 RABGGTA RABIF RABL6 RANBP10 RASSF3 RBM42 RENBP RETREG2 RETSAT RITA1 RPP25 RUNX3 SACK1H SEMA6A SIRPA SLC25A23 SLC25A39 SLC3A2 SLC45A2 SLC61A1 SLC66A1 SLC6A8 SLC7A5 SMIM29 SMPD2 SNCA SPR SPSB1 SSNA1 SUV39H1 SWSAP1 TACO1 TBC1D16 TEX264 TFAP2A THAP8 TIMM50 TKT TMEM147 TMEM201 TMEM219 TMEM53 TNFRSF14 TPRA1 TPRN TRAPPC2L TRAPPC6A TRIM63 TSPAN10 TSPAN4 TSR3 TTYH2 TXNL4A TYR TYSND1 UCK1 UNC45A UQCC5 UQCR10 UQCRC1 USF2 VAC14 VAT1 VEGFB VPS18 WDR81 WIPI1 ZNF672 ZNF703

Column: 41598_2019_47363_MOESM5_ESM.xlsx-GENE_SET-Unnamed_3
Caption: ZEB1 gene demonstrated 1617 PC genes and 242 NC genes (Supplementary Files S3 and **S4**)  Supplementary File S4
Genes (235): ABCD1 ABHD14B ACADS ADCK1 ADGRG1 AGPAT2 AIFM1 AK2 AKR7A2 ALDOA ALG3 ALKBH7 AMDHD2 ANKRD39 ANKRD9 ARSG ASPSCR1 ATG2A ATG4D ATP5MC1 ATP5MC2 ATP5ME ATP6AP1 ATP6V0A1 ATP6V0B ATP6V0C ATP6V0D1 ATP6V1B2 ATP6V1F AURKAIP1 BAIAP2 BBC3 BCAP31 BLOC1S3 BLVRB BRI3 C6orf136 CABLES1 CBX4 CC2D1B CCDC51 CD63 CD81 CDH3 CDK2 CHCHD6 CHMP6 CIAO3 CINP CISD3 CLCN7 CLN6 CLUH CNPPD1 COMMD4 COMTD1 COX5A COX5B COX6A1 COX6B1 CPTP CSTB CTDP1 CUTA CYB5R1 CYP27A1 DDX28 DERA DIPK1B DUS1L ERI3 FAH FGD1 FLYWCH1 FN3K FTH1 G6PC3 GALK1 GIPC1 GLMP GMPR GPATCH3 GPR143 GYPC H2AZ1 HACL2 HAGHL HECTD3 HIGD2A HMG20B HMOX2 HS1BP3 HSPB1 IDH3G IPO13 IRF4 ITPK1 ITPKB KAZN KCNAB2 KIAA0930 LAGE3 LAMTOR4 LRRC45 LZTS1 MAD1L1 MAP3K11 MBP MECR MFSD12 MGRN1 MGST3 MICAL1 MIEN1 MITF MLANA MLPH MRPL12 MRPL2 MRPL24 MRPL37 MRPS12 MRPS34 MYO1D NAPA NAXE NCKAP5L NDUFA3 NDUFA8 NDUFAF3 NDUFB10 NDUFB11 NDUFB4 NDUFB7 NDUFS7 NMRAL1 NUDT14 OCEL1 ORAI3 ORMDL2 PAK4 PARS2 PCYT2 PEBP1 PEPD PEX10 PEX14 PIK3CD PIR PLEKHG3 PMEL PNKD POLR2E POLR2L PPM1H PPP1R37 PPT2 PQBP1 PRICKLE3 PRMT7 PRXL2B PSEN2 PTPN23 QPCTL QPRT RAB32 RABGGTA RABIF RABL6 RANBP10 RASSF3 RBM42 RENBP RETREG2 RETSAT RITA1 RPP25 RUNX3 SACK1H SEMA6A SIRPA SLC25A23 SLC25A39 SLC3A2 SLC45A2 SLC61A1 SLC66A1 SLC6A8 SLC7A5 SMIM29 SMPD2 SNCA SPR SPSB1 SSNA1 SUV39H1 SWSAP1 TACO1 TBC1D16 TEX264 TFAP2A THAP8 TIMM50 TKT TMEM147 TMEM201 TMEM219 TMEM53 TNFRSF14 TPRA1 TPRN TRAPPC2L TRAPPC6A TRIM63 TSPAN10 TSPAN4 TSR3 TTYH2 TXNL4A TYR TYSND1 UCK1 UNC45A UQCC5 UQCR10 UQCRC1 USF2 VAC14 VAT1 VEGFB VPS18 WDR81 WIPI1 ZNF672 ZNF703

Column: 41598_2019_47363_MOESM3_ESM.xlsx-GENE_SET-Negative_correlation_of_ZEB1-AS1_and_other_genes; 41598_2019_47363_MOESM3_ESM.xlsx-GENE_SET-Unnamed_3
Caption: ≤ −0.3 and P-value < 0.01 with ZEB1-AS1 expression (see Supplementary Files S1 and **S2**)  Supplementary File S2
Genes (116): ABCB8 ABCD1 AGPAT2 ANKRD39 ATG2A ATG4D ATOX1 ATP6AP1 ATP6V0B ATP6V0C ATP6V0D1 ATP6V1F BACE2 BAIAP2 BLOC1S3 BRI3 CC2D1B CDH3 CDK2 CISD3 CLCN7 CLN6 CNPPD1 CSTB CTNS DDX54 FAH FTH1 G6PC3 GALK1 GATAD2A GET3 GIPC1 GLA GLMP GMPR GPR143 GRN GYS1 HMOX2 HS1BP3 IDH3G IPO13 ITPK1 ITPKB KCNAB2 KIAA0930 MAD1L1 MBP MED15 MFSD12 MLANA MRPL37 MYO1D NAPA NCKAP5L NCS1 NPLOC4 ORMDL2 OSGIN1 PAK4 PCYT2 PEPD PLBD2 PMEL PNKD POLR2L POR PPM1H PPP1R37 PRICKLE3 PSEN2 PTPN23 RAB32 RAB5C RABIF RABL6 RAP1GAP REEP4 RETSAT RPP25 RTN4R RUNX3 SEMA6A SLC27A4 SLC38A12 SLC3A2 SLC45A2 SLC61A1 SLC66A1 SLC6A8 SLC7A5 SMPD2 STXBP1 SUV39H1 TBC1D16 TEX264 TFAP2A TMEM201 TOLLIP TOM1 TRIM63 TRPV2 TSPAN10 TTYH2 TUBB4B TUBG1 UAP1L1 UCK1 UNC45A UQCRC1 VAT1 VPS18 WDR81 WIPI1 ZNF703
